Paper: PMC11246022
Gene lists read by software from the paper's tables and supplementary files (Rummagene). Names were converted to human gene symbols, whatever the organism studied; row order is not kept.

Column: peerj-12-17582-s012.docx-0-Gene_symbol
Genes (9): SLC24A1, SLC24A2, SLC24A3, SLC24A4, SLC24A5, SLC8A1, SLC8A2, SLC8A3, SLC8B1
